Paper: PMC7684299
Source: Rummagene, which extracts columns of genes from supplementary tables. Genes are given as human symbols even where the study used another organism, and not in the table's order.

Column: 41419_2020_3214_MOESM5_ESM.docx-0-Gene_name
Caption: including NUP205, NUP188, and NUP155 were significantly downregulated in the NEK3-silenced cells (Supplementary Table **S3**)  Supplementary Table S3
Genes (18): NUP133, NUP153, NUP155, NUP160, NUP188, NUP205, NUP210, NUP210L, NUP214, NUP35, NUP37, NUP43, NUP54, NUP62, NUP85, NUP88, NUP93, NUP98
